Paper: PMC5575500
Gene lists read by software from the paper's tables and supplementary files (Rummagene). Names were converted to human gene symbols, whatever the organism studied; row order is not kept.

Column: JCP-232-2996.nxml--Receptor
Caption: Fetal Clone III and 1% penicillin‐streptomycin and exposed to serial dilutions (0, 31, 63, 1**2**)  Overview of chemokine receptor‐ligand interactions on gingiva fibroblastsCCL5 CCL15CCL28CCL22CCL20CCL25CCL27 CCL28CXCL8CXCL1CXCL12CXCL13CXCL11CX3CL1XCL1
Genes (19): ACKR3 CCR1 CCR10 CCR2 CCR3 CCR4 CCR5 CCR6 CCR7 CCR8 CCR9 CX3CR1 CXCR1 CXCR2 CXCR3 CXCR4 CXCR5 CXCR6 XCR1

Column: JCP-232-2996.nxml--Alias
Genes (15): ACKR3 CCR1 CCR2 CCR3 CCR4 CCR5 CCR6 CCR7 CCR8 CCR9 CXCR1 CXCR3 CXCR4 CXCR5 CXCR6

Column: JCP-232-2996.nxml--Ligand
Genes (11): CCL20 CCL22 CCL25 CCL28 CX3CL1 CXCL1 CXCL11 CXCL12 CXCL13 CXCL8 XCL1
